Paper: PMC4085729
Gene lists read by software from the paper's tables and supplementary files (Rummagene). Names were converted to human gene symbols, whatever the organism studied; row order is not kept.

Column: 1550-2783-11-29.nxml--Official_symbol
Caption: Hepatic protein profiles in the animal groups are shown in Figure **1**  Proteins differentially expressed in ovariectomized rat livers after isoflavone intake and exercise using MALDI-TOF MS/MSPPIAALDH2BUCS1PSME2AKR1C3OTCINMTGAMT
Genes (8): PPIA, ACSM1, AKR1C3, INMT, PSME2, ALDH2, OTC, GAMT
